Paper: PMC10618734 (part 2 of 2)
Gene lists read by software from the paper's tables and supplementary files (Rummagene). Names were converted to human gene symbols, whatever the organism studied; row order is not kept.

Column: mct-23-0303_supplementary_table_s3_suppst3.xlsx-Veh_vs_JQ1_Pac_866-id
Caption: Genes differentially expressed in CD45- tumor-enriched cells  Click here for additional data file
Genes (788): A3GALT2 A4GALT ABCA5 ABCB6 ABCC10 ABCG1 ABHD15 ABHD3 ABLIM1 ABTB2 ABTB3 ACKR1 ACP3 ACSBG1 ACSS2 ACTA2 ACTG2 ACTR3B ADAM33 ADAMTSL5 ADARB1 ADGRA2 ADGRG6 ADGRL4 ADH7 ADM ADNP2 AHI1 AIG1 AIM2 AKAP11 ALAS2 ALDH4A1 ALDH5A1 ALDOC ALMS1 ALOX15 ALPL ALS2 AMHR2 AMPD1 ANGEL1 ANGPT2 ANGPT4 ANGPTL4 ANK3 ANKRD29 ANKS3 AP4S1 AP5Z1 APOD APPL2 ARHGAP27 ARHGDIG ARHGEF19 ARHGEF28 ARID5A ARL11 ARL15 AS3MT ASNS ASS1 ATG2A ATG2B ATP10D ATP6V0A4 ATP6V0D2 ATP7A ATP8A1 AURKA AURKB AUTS2 B3GNT9 B4GALNT4 B4GALT4 BACH1 BCAT2 BCL2L11 BCL6 BCL6B BEND6 BICC1 BLTP3A BMP4 BMP8A BOC BOK BPGM BRD2 BRINP3 BSN BTBD19 BUB1B C1QA C5AR1 CABLES1 CADM4 CAMK1 CAMSAP2 CAPN7 CARHSP1 CASP12 CASTOR1 CASTOR2 CAV1 CAV2 CAVIN3 CBLB CCBE1 CCDC107 CCDC134 CCDC68 CCHCR1 CCL3 CCL4 CCN5 CCNB1 CCNB2 CCND1 CCR2 CCRL2 CD274 CD300LG CD320 CDA CDC14B CDC20 CDC42EP5 CDCA3 CDCA7 CDH17 CDH24 CDH26 CDH3 CDH5 CDK12 CDKN3 CDON CENPA CEP152 CERCAM CERS6 CHCHD7 CHD3 CHD8 CHMP6 CHST1 CILP CILP2 CIMIP2A CIRBP CLDN9 CLEC12A CLPP CNN1 CNNM4 COL10A1 COL4A1 COL8A1 COL8A2 COQ8A CORO6 CPEB4 CPT1A CREG1 CRLF1 CRYAA CSDC2 CSF2RB CSPP1 CSRNP2 CST6 CTHRC1 CTSK CUBN CUEDC2 CWC27 CXCL13 CXCR6 CYB5A CYB5R5 CYBB CYP1B1 CYP46A1 DBNDD2 DCTD DDHD1 DDX39A DDX5 DENND2D DEPDC5 DEPDC7 DHRS9 DHX34 DHX9 DIP2B DIPK1B DLGAP5 DMP1 DMPK DNAJB9 DNAJC22 DNMT3L DOCK4 DOK1 DOP1B DPAGT1 DPEP1 DRC9 DSP DSTYK DTD1 DTNA DYNAP DYNLL2 DYSF ECM1 ECSCR EDN1 EEIG1 EEPD1 EFNA2 EFNB2 EGLN1 EGR3 EHD3 ELN ELOVL6 ELOVL7 EMP2 ENG ENKD1 ENO3 ENPP2 ENPP3 ENTPD1 ENTPD5 EPAS1 EPDR1 EPN1 EPOR EPSTI1 EREG ERICH2 ERN1 ESAM ESM1 ESR1 ETNK1 ETV4 EXOC3L4 EXOG F11R F3 FABP4 FADS1 FADS2 FAH FAM13B FAM171A1 FANCM FARP2 FBXO17 FBXO9 FDPS FGD3 FGF11 FHL1 FKBP1B FLOT1 FLT1 FMO1 FN1 FNDC1 FNDC4 FSTL1 FUS FYB1 FZD7 GALK1 GALT GBP4 GBP5 GDA GDF15 GID8 GJB4 GJB5 GLCCI1 GLCE GLI1 GLT8D2 GMPR GMPR2 GNB4 GNGT2 GPER1 GPNMB GPR155 GPR176 GPR39 GRB14 GSTA4 GSTM5 GSTT1 GTF2A1 GTF3C6 H1-0 H1-2 H2AC16 H2AC25 H3C4 H4C8 H4C9 HABP4 HACD1 HDAC6 HDGF HEATR5B HEBP2 HEXIM1 HFE HIBCH HIF1AN HMGCLL1 HOGA1 HOMER1 HPS3 HR HSF4 HSPA2 HSPB1 HSPB2 HSPB6 IBA57 ICMT IFI44 IFIT3 IL12RB1 IL18RAP IL33 INMT INPP4A INSC INTS6L INTS7 IRF8 ISG20 ISLR ITGA7 ITGB4 ITGBL1 ITPKA JADE3 JAK3 JAML KANK3 KAZALD1 KCNH1 KCNIP3 KCNJ15 KCNN1 KCNN4 KCTD11 KCTD12 KDR KIF13B KIF21A KIF22 KIFC3 KLF13 KLHDC8A KLHL12 KLHL21 KLHL24 KLHL27 KMT2C KPNA4 KRT14 KRT7 LACC1 LAD1 LAMB3 LAMC2 LARGE2 LAX1 LBP LCP2 LENG8 LGALS3 LGALS7 LGALSL LGR4 LIX1L LMO7 LMTK2 LOXL4 LRCH3 LRFN4 LRIG3 LRP8 LRRC20 LRRC8A LRRC8E LRRN3 LSM5 LSP1 LSS LTBP1 LYNX1 LYPD1 LZTS3 MAP6 MAP7 MASP1 MAT2A MBOAT1 MCAM MCCC1 MCRIP2 MED14 METTL24 MFAP5 MFSD6 MGARP MGAT4A MGP MIA2 MICAL1 MID1IP1 MINDY4 MINK1 MKNK1 MKNK2 MLKL MMP19 MMP3 MMP9 MMRN2 MNAT1 MOSPD1 MPHOSPH6 MPHOSPH9 MPP7 MS4A7 MTHFD1L MTHFD2 MTM1 MTMR11 MVD MX2 MYBL2 MYH11 MYL9 MYO6 N4BP2L1 N4BP3 NABP1 NCKAP1L NCOA5 NDC80 NDRG2 NDUFAF3 NECTIN2 NEDD9 NEK2 NES NEXN NFAM1 NFKBIA NGEF NHERF1 NID1 NIN NINL NME4 NMI NOL3 NOTCH2 NOTUM NPNT NRIP1 NRIP2 NT5DC3 NT5E NTHL1 NTPCR NTRK1 NUF2 NUFIP2 NUP37 NUSAP1 OCEL1 OCIAD2 OCRL OGN OLFML2B OLFML3 OMD ORAI1 OSCP1 OXCT1 P2RY12 P4HA3 PAK6 PAPSS2 PARM1 PBK PCBD1 PCBP4 PCDH7 PCK2 PCSK9 PCTP PCYOX1 PCYT1B PDGFC PDIA5 PDK4 PDPN PELI1 PGAP1 PGF PHF19 PHTF2 PI4KA PIK3R1 PIK3R3 PIMREG PIR PIWIL4 PKN3 PKP3 PLA2G7 PLAGL2 PLEK PLEKHO2 PLEKHS1 PLK1 PLK4 PLPP5 PLPPR2 PLSCR2 PLVAP POC1A PODNL1 POGK POGZ POLR2A POLR2L POMK POPDC3 PPA2 PPIP5K1 PPL PPM1L PPP1R14B PPP1R37 PRAMEF8 PRDM2 PROSER1 PRRC2A PRRX1 PSEN2 PSRC1 PSTPIP1 PTGS2 PTP4A1 PTPRJ PTPRO PTS PTTG1 PURA RAC3 RALGAPB RANBP2 RAP2B RAP2C RASSF4 RAVER1 RCC2 RCN3 REEP4 RERG RET RETREG3 RGS3 RGS5 RHBDL2 RHBG RHOJ RIC1 RND1 RNF111 RNF20 ROGDI RRAD RRM2B RTP4 SAMD12 SAMD4A SAPCD2 SAYSD1 SCD SCMH1 SCN5A SCRN1 SCX SEC16A SELENOP SEMA3A SEMA3E SEMA3F SEMA6D SEMA7A SENP5 SERPINB9 SERPINF1 SERPINI1 SESN2 SFN SGCE SGSH SHMT1 SIGIRR SINHCAF SIPA1L2 SIRPA SIRT5 SLC12A1 SLC15A4 SLC25A25 SLC25A36 SLC25A48 SLC27A1 SLC29A1 SLC2A6 SLC31A2 SLC35D2 SLC38A2 SLC43A2 SLC5A5 SLC68A1 SLC6A2 SLC6A9 SLC9B2 SMAD3 SMARCA2 SMARCD3 SMPDL3B SNN SORBS3 SORL1 SOX17 SPC24 SPECC1L SPINT1 SPIRE2 SPON2 SPTAN1 SRD5A1 SRGN SSBP4 SSC5D ST6GALNAC2 ST7 STAC2 STAT1 STEAP4 STIM1 STRIP2 SYNC SYNE3 SYNJ1 SYNM SYT12 SYT8 SYTL1 TANGO2 TAOK2 TAOK3 TARS2 TASOR2 TBC1D22B TCF4 TCF7 TCTA TENT5B TENT5C TEX2 TGFB1I1 TGFB2 THBS3 TIGIT TIMP1 TIMP3 TIPARP TIPE1 TJP1 TK1 TLR8 TM4SF1 TMBIM6 TMEM106A TMEM119 TMEM170B TMEM176A TMEM176B TMEM18 TMEM200B TMEM238 TMEM252 TMEM260 TMEM37 TMEM44 TMEM62 TMEM68 TMEM79 TMEM9 TMEM97 TMPRSS11F TMT1B TNF TNFAIP6 TNN TNNT2 TNRC6C TOM1L2 TOMM40L TOR2A TPD52L1 TPX2 TREM1 TRIB1 TRIM46 TRIM47 TRIM62 TRIP13 TRIP6 TRPV2 TRRAP TSC22D3 TSPAN7 TSPAN8 TTLL5 TTYH2 TTYH3 TUBA1C TUBB4B TXNIP TYRO3 UBE2C UBE2E2 UBXN7 ULK1 UNC13A UNC13D UROS USP12 USP18 USP2 USP9X VASH2 VCAM1 VEGFB VEGFD VILL VPS8 VRK1 WDFY1 WEE1 WNK4 WNT10A WNT11 WNT6 XPR1 YOD1 ZBTB1 ZBTB38 ZC3H12C ZDHHC1 ZEB1 ZFP64 ZFYVE16 ZHX3 ZKSCAN1 ZKSCAN7 ZMAT5

Column: mct-23-0303_supplementary_table_s3_suppst3.xlsx-Veh_vs_JQ1_anti-PDL1_290-id
Caption: Genes differentially expressed in CD45- tumor-enriched cells  Click here for additional data file
Genes (260): ABCC3 ABCC9 ACP5 ACTN1 ADAMTS14 ADAMTSL5 ADGRA2 ADGRD1 ADH7 ALCAM ALOX5 ANGPT4 APOD ARC ARG1 ARG2 ARHGEF11 ATP2B4 B4GALT6 BAHD1 BCL2L11 BRINP3 C3AR1 C5AR1 CCL2 CCL24 CCL3 CCL4 CCL7 CCR1 CCRL2 CD14 CD163 CD24 CD300LD CD38 CD52 CD53 CD93 CDC42BPB CERS6 CFP CILP2 CLEC4D CLEC4E CLEC5A CLEC6A CLIP4 CLN8 COL14A1 COL1A1 COL4A1 COL4A2 COL5A2 COL5A3 COL6A3 CORO1A CPE CSF1R CSF2RA CSF2RB CSGALNACT1 CSRNP2 CTSK CXCL14 CXCL2 CXCL3 CXCL5 CXCR6 CYBB DHX9 DLK1 DMPK DOCK2 DOK2 DUSP1 ECM1 EDNRB EFNB2 EMB ENPP2 EPN1 EREG ERICH2 F13A1 F3 FAM20C FBN1 FCER1G FCGR2B FGFBP1 FMNL1 FNDC1 FNIP2 FOXP4 FSCN1 FST FSTL1 FUS GALE GAS1 GDA GRB14 GSTM1 GSTT1 HAL HCLS1 HDGFL3 HES1 HHIP HSPB1 IFRD2 IGF1 IGFBP5 IL1A IL1B IL1RN IL33 IL6 INMT INPP5D ISLR ITGAM ITGB4 ITGBL1 ITIH5 JAK3 JARID2 KAZALD1 KCNN4 KCP KCTD12 KMT2D KRT14 LAMA4 LAPTM5 LCLAT1 LCP1 LFNG LY6S LYN LYVE1 MAN2A1 MAP1A MARCKS MFSD6 MKNK2 MMP12 MMRN2 MOCOS MPEG1 MRC1 MRC2 MS4A4A MS4A7 MSR1 MYO1F NBL1 NCF1 NCF2 NCF4 NCKAP1L NES NGEF NHERF1 NID1 NLRP3 NOTUM NRIP2 NRROS OGN OLR1 OMD OPLAH OSGIN1 OSM P2RY6 PADI3 PARM1 PCDH7 PCSK9 PDE3B PDE8A PDK4 PDPN PEDS1 PF4 PID1 PIK3CD PILRA PKP3 PLAGL2 PLEK POFUT1 PPIC PREX1 PRRC2A PRRX2 PTPRC PTPRJ RAB11FIP1 RAB27B RAC2 RAP2C RERG RGS1 RNF130 RRAD RSAD2 RTN4 S100A8 SCRIB SCRN1 SCX SELENOP SEMA7A SERPINE2 SERPINF1 SFN SIPA1L2 SIRPA SLC38A1 SLC43A2 SLC6A2 SMG5 SMPDL3A SORCS2 SPINT2 SPON1 SPON2 SPRY1 SRGN STAB1 STRA6 SUOX SYNM SYTL1 TBXAS1 TCF7 TGFB1 TIMP3 TLE3 TM6SF1 TMEM176A TMEM176B TMSB4X TNC TNFAIP6 TPD52L1 TREM1 TSC22D3 TSPAN8 TTYH3 UGCG USP12 WIPF1 WNT10A WNT6 XYLT1 ZMIZ2

Column: mct-23-0303_supplementary_table_s3_suppst3.xlsx-Veh_vs_Triple_Combination_355-id
Caption: Genes differentially expressed in CD45- tumor-enriched cells  Click here for additional data file
Genes (326): ABCG1 ABTB2 ABTB3 ACAT2 ACOD1 ACP3 ACTA2 ADAMTSL5 ADARB1 ADH7 ANGPT4 ANGPTL7 ANTXR2 APOD AREG ARHGAP22 ARRDC4 ATF1 ATP10A ATP2A3 BBC3 BCL2L11 BCL6 BMP2K C1QA C1QTNF3 C3AR1 C5AR1 CALHM6 CBLB CCDC71L CCL3 CCL4 CCL5 CCNF CCNO CCR2 CCRL2 CD300LB CD300LG CD40 CD52 CD72 CD86 CDC42EP5 CDKN1A CEBPD CHAC1 CHST1 CLDN23 CLEC4D CLEC4E CLEC5A CLN8 CNN1 COL10A1 COL8A2 COMP CORO1A CRY1 CSF2RB CTDP1 CTHRC1 CTSK CXCL10 CXCL2 CXCL3 CXCL9 CYBB CYP1B1 DAAM1 DACT3 DLGAP5 DNAJB1 DNAJB9 DOT1L DSP DUSP1 EDA2R EEPD1 EFNA2 EFNB1 EGR3 EPG5 EREG ERICH2 ESM1 EVI2A F13A1 FABP4 FAM13B FAM13C FAM20C FBXW7 FLRT3 FMOD FNDC1 FNDC4 FNIP1 FNIP2 FOS FOXF2 FOXO1 FOXQ1 FRMD6 FZD7 GADD45G GALE GATM GBP2 GBP3 GBP4 GCH1 GCNT4 GFPT2 GIMAP6 GPR18 GRAMD2B GRB14 GSTT1 HAL HAVCR2 HCAR2 HES1 HIVEP2 HMGA1 HSPB1 ICAM1 ID1 ID3 IDO2 IER2 IL10 IL18BP IL1A IL1B IL1RN IL33 INTS6L IPMK IPPK ISLR ITGA5 ITGAM ITGAX ITIH2 ITPRID2 JAG1 KCNN1 KLF10 KLF5 KLHL21 KLK10 LANCL3 LARGE2 LAX1 LCP1 LCP2 LHX6 LIN54 LMO7 LONRF1 LRRC8C LRRN3 MALT1 MAML2 MAST4 MDM2 MGP MMD MMP12 MMP13 MMP9 MMRN2 MTMR10 MTSS1 MTSS2 MVD MYL9 MYO1F NCKAP1L NDRG1 NES NFATC2 NFKBIA NGEF NIPAL1 NLRP3 NOL3 NOTCH4 NOTUM NRBP2 NRIP1 NT5DC3 NUDT22 OASL OLFML3 OMD OSGIN2 PAPSS2 PARM1 PCDH7 PCSK9 PDK4 PECAM1 PHLDB1 PHTF2 PHYHIPL PIK3AP1 PIK3R5 PIM1 PLAGL2 PLEK PLEKHF2 PLET1 PLPP3 PMM1 PPM1L PPP1R15B PREX1 PRICKLE1 PSD4 PTPRC PTPRE PTPRJ PVR RAB11FIP1 RAB38 RAB3IL1 RAB8B RABGEF1 RAMP3 RAP1GAP RAPGEF2 RASA2 RASIP1 RASSF4 RBM27 RERG RGS1 RNF111 RNF24 ROBO4 RSAD2 SACK1H SCIMP SCRN1 SCX SELPLG SEMA4D SEMA6D SEMA7A SERPINF1 SESN2 SGMS2 SH2D5 SH3BP2 SH3BP5 SH3TC1 SIPA1L2 SIRPA SLAMF7 SLC11A2 SLC15A3 SLC15A4 SLC16A9 SLC19A2 SLC22A23 SLC22A4 SLC31A2 SLC38A2 SLC40A1 SLC7A11 SLC7A2 SLC9B2 SMAD3 SMURF1 SNAI1 SNTA1 SOD3 SPRY1 SPRY2 SPRY4 STARD13 STC1 STRA6 STX3 SYNM TBC1D25 TCF7 TENT5C TET3 TGFBR1 THBD TIMP3 TIPARP TLR2 TMEM119 TMEM170B TMEM176A TMEM176B TNF TNFRSF9 TNIP3 TNN TOR3A TRIB3 TSC22D1 TTLL11 TXK USP12 USP43 USP53 UTP14C VASN VAV1 VPS18 VPS37B WNT6 YOD1 ZBP1 ZBTB1 ZC3H12C ZC3HAV1 ZFP28 ZFP36

Column: mct-23-0303_supplementary_table_s3_suppst3.xlsx-DEGs_by_clusters-DEGs_of_each_cluster_in_Fgure_4D_red_upregulated_blue_downregulated
Caption: Genes differentially expressed in CD45- tumor-enriched cells  Click here for additional data file
Genes (34): ADAMTSL5 ADH7 ANGPT4 APOD BCL2L11 C5AR1 CCL3 CTSK ERICH2 FNDC1 GRB14 GSTT1 HSPB1 IL33 ISLR NES NGEF NOTUM OMD PARM1 PCSK9 PDK4 PLEK PTPRJ RERG SCRN1 SERPINF1 SIPA1L2 SIRPA TCF7 TIMP3 TMEM176A TMEM176B WNT6

Column: mct-23-0303_supplementary_table_s3_suppst3.xlsx-DEGs_by_clusters-Unnamed_1
Caption: Genes differentially expressed in CD45- tumor-enriched cells  Click here for additional data file
Genes (284): ABCA5 ABCB6 ABHD15 ABHD3 ABLIM1 ACSBG1 AHI1 AIG1 AKAP11 ALDH4A1 ALDOC ALS2 ANGEL1 ARHGAP27 ARHGEF28 ARL11 ASS1 ATP6V0D2 ATP7A B3GNT9 B4GALT4 BCAT2 BLTP3A BOC BPGM BRD2 BTBD19 CABLES1 CAMSAP2 CAPN7 CARHSP1 CASP12 CASTOR1 CASTOR2 CAV1 CAV2 CAVIN3 CCDC134 CCN5 CCNB2 CCND1 CDA CDH17 CDH24 CDON CHCHD7 CHMP6 CIRBP CLPP CNNM4 COL8A1 CORO6 CPT1A CRYAA CSPP1 CST6 CWC27 CYB5A CYP46A1 DBNDD2 DDHD1 DDX5 DENND2D DEPDC7 DHRS9 DHX34 DIP2B DMP1 DNAJC22 DNMT3L DOK1 DOP1B DPAGT1 DYNAP DYNLL2 ECSCR EDN1 EEIG1 EMP2 ENPP3 ENTPD1 ENTPD5 EPAS1 EPSTI1 ERN1 ESR1 ETNK1 EXOC3L4 EXOG F11R FAH FAM171A1 FANCM FARP2 FBXO9 FDPS FGD3 FLOT1 FYB1 GJB5 GLCCI1 GLCE GLI1 GNB4 GPER1 GPNMB GPR155 GPR39 GSTA4 GSTM5 GTF2A1 GTF3C6 H1-0 H1-2 H2AC16 H2AC25 HABP4 HDAC6 HEATR5B HEBP2 HEXIM1 HOMER1 HPS3 HSPA2 HSPB2 ICMT IFI44 IFIT3 IL12RB1 IL18RAP INPP4A INSC INTS7 IRF8 ISG20 ITPKA KANK3 KCNH1 KIF21A KLF13 KLHDC8A KLHL12 KLHL27 KMT2C LAD1 LAMC2 LBP LGALS3 LGALS7 LMTK2 LRCH3 LRRC8A LSP1 LYPD1 LZTS3 MAP6 METTL24 MIA2 MICAL1 MINDY4 MKNK1 MLKL MMP19 MNAT1 MOSPD1 MPHOSPH9 MPP7 MTMR11 MYO6 N4BP3 NCOA5 NMI NT5E NTHL1 OCEL1 OCIAD2 OLFML2B ORAI1 OSCP1 P4HA3 PAK6 PCBP4 PCTP PCYOX1 PDGFC PHF19 PI4KA PIK3R1 PIK3R3 PIR PIWIL4 PLA2G7 PLPP5 PLSCR2 PLVAP PODNL1 POLR2A PPIP5K1 PPL PPP1R37 PRDM2 PRRX1 PSEN2 PSRC1 PSTPIP1 RAC3 RCN3 RETREG3 RGS3 RHBDL2 RHOJ RIC1 RND1 RRM2B SCD SCMH1 SEC16A SEMA3A SERPINB9 SGCE SIGIRR SLC12A1 SLC25A25 SLC25A48 SLC27A1 SMARCA2 SMARCD3 SMPDL3B SORBS3 SPTAN1 SRD5A1 SSC5D ST7 STRIP2 SYNC SYNJ1 SYT8 TANGO2 TAOK2 TAOK3 TCF4 TEX2 TGFB1I1 TGFB2 TK1 TM4SF1 TMEM106A TMEM18 TMEM200B TMEM260 TMEM37 TMEM79 TMEM9 TMPRSS11F TNNT2 TNRC6C TOM1L2 TRIM47 TRIM62 TRIP6 TRPV2 TRRAP TTYH2 TXNIP UBE2C ULK1 UNC13A UNC13D UROS USP18 USP2 USP9X VASH2 VCAM1 VEGFD VILL WDFY1 WEE1 WNK4 WNT11 XPR1 ZBTB38 ZDHHC1 ZFYVE16

Column: mct-23-0303_supplementary_table_s3_suppst3.xlsx-DEGs_by_clusters-Unnamed_2
Caption: Genes differentially expressed in CD45- tumor-enriched cells  Click here for additional data file
Genes (349): ABCB9 ABCD3 ABL2 ACSL1 AHCYL2 ALDH1L1 ALDH1L2 ALG9 AMPD3 ANGPT1 ANKRD28 ANKRD33B ANXA7 ANXA8 AOX1 AP1S2 APEX1 AQP1 AQP5 ARG1 ARHGAP18 ARHGAP22 ARHGAP29 ARHGEF17 ARL6IP6 ARSJ ASPN ATAD2 ATG4D ATMIN ATP11B ATP13A2 ATRN AVL9 AZIN2 B4GALNT1 BBC3 BCL3 BDKRB1 BICDL2 BIRC3 BIRC6 BRCA1 BRD9 C1D C2CD2L CACHD1 CASC3 CAVIN2 CCNE2 CCNYL1 CD109 CD79A CD83 CDAN1 CEP131 CEP78 CFH CIB2 CLCF1 CLCN2 CLIC1 CLK2 CLN3 CNKSR1 COL4A5 COMT COQ9 CPD CPNE1 CRACR2B CRYAB CSF3 CSNK2A1 CST3 CTR9 CXCL1 CXCL16 DCBLD2 DCN DDHD2 DENND6A DMAP1 DUS3L DUSP10 DUSP18 DUSP4 DYNC2I1 ECD ECH1 EDEM3 EDNRA EFNA1 EGLN3 EP400 EPS8 ESRP2 EVA1A EVA1B EXOC8 FAM110A FAM110C FAM171B FAM180A FAM20A FANCA FAS FBXO32 FBXO45 FBXO6 FCGRT FDFT1 FGFR3 FHL2 FMN1 FOXS1 FRMD4B GAA GABARAPL1 GALNT3 GAR1 GCAT GDPD5 GEM GGA3 GGT7 GIGYF2 GJB3 GLIPR1 GNA11 GNG11 GPR137B GPR84 GPX8 GSDMD GTF3C1 H2AX H3-3B HAS2 HCN2 HELZ HERC1 HERC2 HPS5 HS6ST1 HSD17B8 HSDL2 HSPB8 ICE1 IER2 IFI27 IL15RA IL1A IL1B IL1RN IL33R INHBA IRAK1BP1 IREB2 IRX3 ITGB8 ITPKC ITSN1 KIDINS220 KLF11 KLF7 KLF9 KLHL2 KMT5B KRT16 KRT18 KRT80 LACTB LARP1B LCORL LDLRAD3 LIF LMNB2 LOXL2 LPAR1 LSM14B LSMEM1 MAFB MAGI3 MAN1A2 MAN1C1 MAP3K6 MCRS1 MEGF10 MICAL2 MIER3 MMP13 MPZL2 MRPL27 MTMR7 MUS81 MUSTN1 NCMAP NCOA1 NFKBIB NGLY1 NHLRC2 NICN1 NIPAL1 NOA1 NOS2 NR1D1 NREP NTN4 NUAK1 OAF OGFRL1 OLFML2A ORAI2 ORMDL3 OSTM1 PAF1 PAIP2B PAPOLG PAQR7 PCOLCE PDGFRA PDS5A PDXP PER2 PHACTR1 PI15 PICK1 PIK3C2A PLAU PLAUR PLIN2 PLOD2 PLXNA3 POLE POLG2 POLR1B PPP2R2D PRDM1 PRKG2 PRMT9 PROCR PSENEN PTGS1 PTHLH RAB11FIP3 RAB20 RAB23 RAB32 RAB3IP RABGAP1 RANBP10 RAPGEF6 RB1CC1 RBBP5 RCBTB2 RELT RERE RHOBTB2 RHOU RMND5A RNH1 RSAD1 RSRP1 RUSC2 S100A16 SAP130 SAXO6 SBF1 SCAF4 SDE2 SEC16B SERINC5 SERPINB2 SH3RF1 SHKBP1 SHROOM3 SIRAL1 SLBP SLC16A4 SLC25A42 SLC38A12 SLC39A10 SLC45A4 SLC7A6OS SLC7A7 SLF2 SLPI SLX4 SMG1 SMYD5 SNRK SOX13 SQSTM1 SRGAP2 SSH2 ST6GAL1 STARD5 STEAP3 STING1 STX11 TAF2 TAF3 TAPBPL TARS3 TBC1D24 TBC1D7 TBC1D8 TERF2IP TESK2 THAP4 THEMIS2 THSD7A TIPE2 TMEM50B TMEM64 TMTC3 TNFAIP3 TNFRSF11B TNIP3 TONSL TRA2A TRAF1 TRIM16 TRIM36 TSPAN11 TSPOAP1 TTLL3 TTPAL TUBB2B TULP2 TXNDC15 UBA7 UBALD1 UPP1 USP38 USP43 VDR VEGFC VGLL3 WASF1 WFS1 WNT10B WNT9A ZEB2 ZMYND8 ZSWIM1 ZSWIM6 ZSWIM8

Column: mct-23-0303_supplementary_table_s3_suppst3.xlsx-DEGs_by_clusters-Unnamed_3
Caption: Genes differentially expressed in CD45- tumor-enriched cells  Click here for additional data file
Genes (339): A3GALT2 A4GALT ABCC10 ACKR1 ACSS2 ACTG2 ACTR3B ADAM33 ADGRG6 ADGRL4 ADM ADNP2 AIM2 ALAS2 ALDH5A1 ALMS1 ALOX15 ALPL AMHR2 AMPD1 ANGPT2 ANGPTL4 ANK3 ANKRD29 ANKS3 AP4S1 AP5Z1 APPL2 ARHGDIG ARHGEF19 ARID5A ARL15 AS3MT ASNS ATG2A ATG2B ATP10D ATP6V0A4 ATP8A1 AURKA AURKB AUTS2 B4GALNT4 BACH1 BCL6B BEND6 BICC1 BMP4 BMP8A BOK BSN BUB1B CADM4 CAMK1 CCBE1 CCDC107 CCDC68 CCHCR1 CCNB1 CD274 CD320 CDC14B CDC20 CDCA3 CDCA7 CDH26 CDH3 CDH5 CDK12 CDKN3 CENPA CEP152 CERCAM CHD3 CHD8 CILP CIMIP2A CLDN9 CLEC12A COQ8A CPEB4 CREG1 CRLF1 CSDC2 CUBN CUEDC2 CXCL13 CYB5R5 DCTD DDX39A DEPDC5 DIPK1B DOCK4 DPEP1 DRC9 DSTYK DTD1 DTNA DYSF EGLN1 EHD3 ELN ELOVL6 ELOVL7 ENG ENKD1 ENO3 EPDR1 EPOR ESAM ETV4 FADS1 FADS2 FBXO17 FGF11 FHL1 FKBP1B FLT1 FMO1 FN1 GALK1 GALT GBP5 GDF15 GID8 GJB4 GLT8D2 GMPR GMPR2 GNGT2 GPR176 H3C4 H4C8 H4C9 HACD1 HDGF HFE HIBCH HIF1AN HMGCLL1 HOGA1 HR HSF4 HSPB6 IBA57 ITGA7 JADE3 JAML KCNIP3 KCNJ15 KCTD11 KDR KIF13B KIF22 KIFC3 KLHL24 KPNA4 KRT7 LACC1 LAMB3 LENG8 LGALSL LGR4 LIX1L LOXL4 LRFN4 LRIG3 LRP8 LRRC20 LRRC8E LSM5 LSS LTBP1 LYNX1 MAP7 MASP1 MAT2A MBOAT1 MCAM MCCC1 MCRIP2 MED14 MFAP5 MGARP MGAT4A MID1IP1 MINK1 MMP3 MPHOSPH6 MS4A7 MTHFD1L MTHFD2 MTM1 MX2 MYBL2 MYH11 N4BP2L1 NABP1 NDC80 NDRG2 NDUFAF3 NECTIN2 NEDD9 NEK2 NEXN NFAM1 NIN NINL NME4 NOTCH2 NPNT NTPCR NTRK1 NUF2 NUFIP2 NUP37 NUSAP1 OCRL OXCT1 P2RY12 PBK PCBD1 PCK2 PCYT1B PDIA5 PELI1 PGAP1 PGF PIMREG PKN3 PLEKHO2 PLEKHS1 PLK1 PLK4 PLPPR2 POC1A POGK POGZ POLR2L POMK POPDC3 PPA2 PPP1R14B PRAMEF8 PROSER1 PTGS2 PTP4A1 PTPRO PTS PTTG1 PURA RALGAPB RANBP2 RAP2B RAVER1 RCC2 REEP4 RET RGS5 RHBG RNF20 ROGDI RTP4 SAMD12 SAMD4A SAPCD2 SAYSD1 SCN5A SEMA3E SEMA3F SENP5 SERPINI1 SGSH SHMT1 SINHCAF SIRT5 SLC25A36 SLC29A1 SLC2A6 SLC35D2 SLC5A5 SLC68A1 SLC6A9 SNN SORL1 SOX17 SPC24 SPECC1L SPINT1 SPIRE2 SSBP4 ST6GALNAC2 STAC2 STAT1 STEAP4 STIM1 SYNE3 SYT12 TARS2 TASOR2 TBC1D22B TCTA TENT5B THBS3 TIGIT TIMP1 TIPE1 TJP1 TLR8 TMBIM6 TMEM238 TMEM252 TMEM44 TMEM62 TMEM68 TMEM97 TMT1B TOMM40L TOR2A TPX2 TRIB1 TRIM46 TRIP13 TSPAN7 TTLL5 TUBA1C TUBB4B TYRO3 UBE2E2 UBXN7 VEGFB VPS8 VRK1 ZEB1 ZFP64 ZHX3 ZKSCAN1 ZKSCAN7 ZMAT5

Column: mct-23-0303_supplementary_table_s3_suppst3.xlsx-DEGs_by_clusters-Unnamed_4
Caption: Genes differentially expressed in CD45- tumor-enriched cells  Click here for additional data file
Genes (108): ABCC3 ABCC9 ACTN1 ADAMTS14 ALCAM ALOX5 ARC ARG1 ARG2 ATP2B4 B4GALT6 CCL2 CCL24 CCL7 CCR1 CD14 CD163 CD24 CD300LD CD38 CD53 CD93 CDC42BPB CFP CLEC6A COL14A1 COL1A1 CPE CSF1R CSF2RA CSGALNACT1 CXCL14 DLK1 DOCK2 DOK2 EDNRB EMB F13A1 FCER1G FCGR2B FMNL1 FOXP4 FSCN1 GAS1 HCLS1 HDGFL3 IFRD2 IGF1 IGFBP5 IL6 INPP5D ITIH5 JARID2 KCP KMT2D LAPTM5 LCLAT1 LYN LYVE1 MAN2A1 MAP1A MARCKS MOCOS MPEG1 MRC1 MS4A4A MS4A7 MSR1 NCF1 NCF2 NCF4 OLR1 OSGIN1 OSM P2RY6 PADI3 PDE3B PDE8A PEDS1 PF4 PID1 PIK3CD PILRA POFUT1 PPIC RAB27B RAC2 RNF130 RTN4 S100A8 SERPINE2 SLC38A1 SMG5 SMPDL3A SORCS2 SPINT2 SPON1 STAB1 SUOX TBXAS1 TGFB1 TLE3 TM6SF1 TMSB4X UGCG WIPF1 XYLT1 ZMIZ2

Column: mct-23-0303_supplementary_table_s3_suppst3.xlsx-DEGs_by_clusters-Unnamed_5
Caption: Genes differentially expressed in CD45- tumor-enriched cells  Click here for additional data file
Genes (177): ACAT2 ACOD1 ANGPTL7 ANTXR2 AREG ARHGAP22 ARRDC4 ATF1 ATP10A ATP2A3 BBC3 BMP2K CALHM6 CCDC71L CCL5 CCNF CCNO CD300LB CD40 CD72 CD86 CDKN1A CEBPD CHAC1 CLDN23 COMP CRY1 CTDP1 CXCL10 CXCL9 DAAM1 DACT3 DNAJB1 DOT1L EDA2R EFNB1 EPG5 EVI2A F13A1 FAM13C FBXW7 FLRT3 FMOD FNIP1 FOS FOXF2 FOXO1 FOXQ1 FRMD6 GADD45G GATM GBP2 GBP3 GCH1 GCNT4 GIMAP6 GPR18 GRAMD2B HAVCR2 HCAR2 HIVEP2 HMGA1 ICAM1 ID1 ID3 IDO2 IER2 IL10 IL18BP IPMK IPPK ITGA5 ITGAX ITIH2 ITPRID2 JAG1 KLF10 KLF5 KLK10 LANCL3 LHX6 LIN54 LONRF1 LRRC8C MALT1 MAML2 MAST4 MDM2 MMD MMP13 MTMR10 MTSS1 MTSS2 NDRG1 NFATC2 NIPAL1 NOTCH4 NRBP2 NUDT22 OASL OSGIN2 PHLDB1 PHYHIPL PIK3AP1 PIK3R5 PIM1 PLEKHF2 PLET1 PLPP3 PMM1 PPP1R15B PRICKLE1 PSD4 PTPRE PVR RAB38 RAB3IL1 RAB8B RABGEF1 RAMP3 RAP1GAP RAPGEF2 RASA2 RASIP1 RBM27 RNF24 ROBO4 SACK1H SCIMP SELPLG SEMA4D SGMS2 SH2D5 SH3BP2 SH3BP5 SH3TC1 SLAMF7 SLC11A2 SLC15A3 SLC16A9 SLC19A2 SLC22A23 SLC22A4 SLC40A1 SLC7A11 SLC7A2 SMURF1 SNAI1 SNTA1 SOD3 SPRY2 SPRY4 STARD13 STC1 STX3 TBC1D25 TET3 TGFBR1 THBD TLR2 TNFRSF9 TNIP3 TOR3A TRIB3 TSC22D1 TXK USP43 USP53 UTP14C VASN VAV1 VPS18 VPS37B ZBP1 ZC3HAV1 ZFP28 ZFP36

Column: mct-23-0303_supplementary_table_s6_suppst6.xlsx-Sheet1-Motif
Caption: Motifs enriched in gained ATAC sites  Click here for additional data file
Genes (241): AIRE ALX1 ARNT ARNT2 ASCL1 ASCL2 ATF1 ATF2 ATF3 ATF7 ATOH1 BACH1 BACH2 BARX2 BATF BATF3 BCL6 BMAL1 CDC5L CDX1 CDX2 CDX4 CEBPZ CLOCK CREB1 CREM CSTA CTCF CTCFL DDIT3 DLX5 DMRT1 E2F1 E2F3 E2F4 E2F6 E2F7 E4F1 EGR1 EGR2 EGR3 EGR4 EHF ELF1 ELF2 ELF3 ELF5 ELK1 ELK3 ELK4 EPAS1 ERG ESR1 ESRRB ETS1 ETS2 ETV2 ETV4 ETV5 ETV6 EVX1 EVX2 FEV FLI1 FOS FOSB FOSL1 FOSL2 FOXA1 FOXA2 FOXA3 FOXC1 FOXC2 FOXD1 FOXD3 FOXF1 FOXF2 FOXI1 FOXJ2 FOXJ3 FOXK1 FOXL2 FOXM1 FOXO1 FOXO3 FOXO4 FOXP2 FOXP3 FOXQ1 FUBP1 GABPA GFI1B GLI1 GLI3 HAND1 HEY2 HIF1A HMGA1 HNF1A HNF1B HSF1 HSF2 IKZF1 IRF1 IRF2 IRF3 IRF4 IRF5 IRF7 IRF8 IRF9 JUN JUNB JUND KLF1 KLF15 KLF3 KLF4 KLF5 KLF6 KLF8 LEF1 LYL1 MAF MAFA MAFB MAFF MAFG MAFK MAX MAZ MBD2 MECP2 MEF2A MEF2C MEF2D MEIS1 MITF MXI1 MYC MYCN MYF5 MYF6 MYOD1 MYOG NANOG NEUROG2 NFE2 NFIC NFIL3 NFYA NFYB NFYC NR0B1 NR1D1 NR1D2 NR2E3 NR2F6 NR3C1 NR4A1 NR5A2 NR6A1 NRF1 OLIG2 OVOL1 PBX1 PBX3 PITX2 PLAG1 PRDM1 PRDM5 PROP1 PTF1A PURA RARA RARG RBPJ REL RFX1 RFX2 RFX3 RFX6 RORC RREB1 RUNX1 RUNX2 RUNX3 RXRA RXRG SALL1 SALL4 SIX2 SIX4 SMAD1 SMAD2 SMAD3 SMAD4 SOX10 SOX13 SOX17 SOX2 SOX3 SOX4 SOX5 SOX9 SP1 SP2 SP3 SP4 SP5 SP7 SPI1 SPIB SRY STAT1 STAT2 STAT3 STAT4 STAT6 TAF1 TBP TBX21 TCF12 TCF7 TEAD1 TEAD2 TEAD3 TEAD4 TEF TFDP1 TFE3 TFEB USF1 USF2 WT1 ZBTB6 ZFHX3 ZFP42 ZFX ZIC1 ZIC3
